Paper: PMC2747275
Gene lists read by software from the paper's tables and supplementary files (Rummagene). Names were converted to human gene symbols, whatever the organism studied; row order is not kept.

Column: pone.0007230.s003.xls-Hoja1-Unnamed_6
Caption: database of genomic variants (DGV - [55]) by evaluating reported frequencies of overlapping CNVs (**Table S3**)  Comparison of CNVs identified in this study and previsouly existing information on the Database of Genomic Variants (DGV). The agreement column states whether our findings agree with previously published results (Agree), do not agree (Disagree), or could not be verified (Unverifiable) either because the CNV herein identified was not previously reported or there were inconsistencies in the description of the CNV in the original paper or in the Database of Genomic Variants.(0.04 MB XLS)  Click here for additional data file
Genes (19): PHOX2B APOBEC3B ZBTB41 STK36 UGT2B17 GSTT1 HLA-DRB5 RAB3D NEGR1 PRR4 TBC1D3 HPR KANSL1 RNF38 LPA CFHR3 CFHR1 HCK NPEPPS

Column: pone.0007230.s001.xls-Hoja1-Unnamed_12
Caption: yielded a total of 111 loci whose copy number state frequencies differed among populations (**Table S1**)  Details of regions interrogated with the MLPA probes and summary of MLPA results obtained for each probe. Conservation was only explored in regions that were confirmed to be CNVs and did not contain genes. WGTP stands for Whole Genome Tiling Path Array.(0.16 MB XLS)  Click here for additional data file
Genes (63): PDPR LTBP4 RPS6KB2 PRRC2B P3H2 LOC102724197 TBC1D3 HPR PKP2 RAB3D COMMD6 EFCAB3 URI1 DOK7 TIMMDC1 NEGR1 POLR1A LCP1 PALLD RP1L1 RNF38 GSTT1 ZFAND4 FBXO2 PHOX2B PDZD2 ITM2C DGKG LPA HLCS WDSUB1 MRPL2 BOK HLA-DRB5 ZBTB41 CTNNA3 UGT2B17 ZNF558 STK36 JAZF1 PRSS50 UGT2B15 GALNT18 REL PIP5K1C ANGPT1 NDST3 SEC22C ZC3H11D HCK ITGB8 GTF2F2 ADAMTS20 NPEPPS LRIT1 METTL15 TMED1 FAIM PDE4DIP BATF LCOR DZIP3 IL10

Column: pone.0007230.s001.xls-Hoja1-GEN_MLPA_Probe
Genes (60): BOK TMEM50A BATF TMED1 ANGPT1 JAZF1 ZNF558 AP4M1 PDZD2 STK36 HLA-DRB5 RNF38 GALNT18 NPEPPS SEC22C APOBEC3B CFHR1 RHCE NEGR1 CTNNA3 COMMD6 NDST3 PDE4DIP RAB3D ITGB8 ZBTB41 CFH RP1L1 CCL18 ITM2C TIMMDC1 RPS6KB2 IL10 MYO19 HLCS PRR4 KANSL1 GSTT1 ZC3H11D CFHR3 DGKG PHOX2B UGT2B17 FBXO2 ZFAND4 LCOR METTL15 CCL3 POLR1A TBC1D3 LCP1 URI1 NSF HPR LTBP4 DDX52 LPA FAIM HCK LRIT1

Column: pone.0007230.s010.xls-Hoja1-Unnamed_19
Caption: differentiated population coincided with the one in which the population variable CNV was identified (**Table S10**)  Evaluation of selective pressures on SNPs tagging CNVs. SNPs having the highest LD in the population in which the CNV variant was identified are shown in the table. We have recovered FST values calculated after pairwise population comparisons from Barreiro et al, (2008). The Inferred Pop column indicates to which population is attributable the differentiation, according to pairwise comparisons of the SNP FST. We used a strict criterion and assumed values above 0.20 to be indicative of population differentiation. iHS stands for integrated Haplotype Score (Voight et al, 2006) and absolute values higher than 2 indicate recent selection (marked with two asterisks). *: denotes coincidence of the most differentiated population with the population in which de CNV was identified. NA: indicates that we could not find Fst calculations or iHS value for the given SNP. None: indicates that we can not identify which is the differentiated population using the observed values. It is also used to indicate that no population has values above the iHS threshold considered for recent selection. **: indicates an absolute value of iHS above 2.(0.07 MB XLS)  Click here for additional data file
Genes (13): RAB3D APOBEC3B ZBTB41 RNF38 PRR4 CFHR3 HPR GSTT1 PHOX2B HLA-DRB5 NPEPPS KANSL1 UGT2B17

Column: pone.0007230.s002.xls-Sheet1-Unnamed_9
Caption: variable segment, one or two MLPA probes per region were designed, preferentially within genes (**Table S2**)  Details of MLPA probes used in the study. Genomic positions are referred to the hg18 UCSC genome assembly. MLPA probes are composed of two oligonucleotides that would only render an amplifiable product if properly ligated when bound to the specific DNA sequence. Right oligonucleotide sequences are entirely complementary to the target locus, while left oligonucleotide sequences are formed by the locus-specific sequence plus a stuffer sequence that would allow distinguishing each product in the mix. In the left sequence, stuffer sequence is lowercase and a dash separates it from the specific sequence, that is either upper or lowercase depending on the coincidence with a repeat identified by Repeat Masker. VIC, NED and FAM are the fluorophores that were used to label the specific universal primers combined in each probe mix.(0.05 MB XLS)  Click here for additional data file
Genes (48): RAB3D APOBEC3B CCL3 MYO19 ZC3H11D ZFAND4 CCL18 RHCE CFHR3 FBXO2 LYRM7 TBC1D3 LPA GSTT1 CTNNA3 HPR URI1 JAZF1 BOK NEGR1 HLA-DRB5 LCP1 METTL15 ZNF558 CFH UGT2B17 SEC22C TMEM50A NDST3 STK36 RPS6KB2 COMMD6 KANSL1 ANGPT1 LTBP4 LCOR TMED1 ITM2C POLR1A RP1L1 LRIT1 BATF PDZD2 TIMMDC1 DDX52 LIMCH1 GALNT18 CFHR1

Column: pone.0007230.s007.xls-supplementaryTable5_txt-Table_S7_Indexes_of_molecular_evolution
Caption: genome. Similar results were obtained using Ka/Ks estimates retrieved from Ensembl (Tables S6 and **S7**)  Indexes of molecular evolution. All evolutionary measures were published or available elsewhere as described in the Methods section. Values were calculated by comparing human versus chimpanzee sequences. Ka is the number of non-synonymous nucleotide substitutions per non-synonymous site. Ks is the number of synonymous nucleotide substitutions per synonymous site. Ki is the number of substitutions per site in interspersed repeats in a 250-kbp window around the center of each gene (see Khaitovich et. al, 2005). dn/ds: number of non-synonymous substitutions per non-synonymous site divided by the number synonymous substitutions per silent site.(0.02 MB XLS)  Click here for additional data file
Genes (31): APOBEC3A TBC1D3 PRSS2 CFH NDST3 PRSS50 LPA APOBEC3B CFHR4 KPNB1 HLA-DRB5 HCK UGT2B15 CFHR3 PHOX2B CFHR1 NPEPPS ZBTB41 OCLN BATF NAIP HPR PRR4 GSTT1 ARL17B LRRC37A KANSL1 RNF38 RAB3D STK36 NEGR1

Column: pone.0007230.s007.xls-supplementaryTable5_txt-Unnamed_1
Genes (29): CFHR2 PRR4 NPEPPS ZBTB41 CFH CFHR3 PHOX2B NEGR1 EFCAB13 OCLN NDST3 BATF LRRC37A PRSS1 PDXDC1 KPNB1 HCK RAB3D STK36 CFHR4 CES1 KANSL1 ADAM18 APOBEC3A HLA-DRB5 APOBEC3B UGT2B15 RNF38 LPA
